Paper: PMC13785939
Gene lists read by software from the paper's tables and supplementary files (Rummagene). Names were converted to human gene symbols, whatever the organism studied; row order is not kept.

Column: HUMU-2026-5650359-s001.docx-0-Gene
Genes (10): FOS, GAPDH, IRS2, KDM1B, NPR2, PTHLH, RRAS, SOCS3, SOX9, TCF7L1
